Source: Rummagene, which extracts columns of genes from supplementary tables. Genes are given as human symbols even where the study used another organism, and not in the table's order.

Genes (554): ABCA13, ABCD2, ABHD3, ABHD6, ACD, ACSL6, ACTR10, ACVR1, ACVR1B, ADAMTSL2, ADGRA3, ADGRB1, ADIPOQ, ADM2, ADNP, ADO, ADORA1, AGER, AGT, AIMP1, AIPL1, AKT2, ALDH1A3, ALK, ALOX15, ANG, ANKRD1, ANOS1, APP, APTX, ARL6, ASCC1, ATP13A2, ATP5MGL, ATP6V1A, ATP6V1B1, AURKA, AUTS2, AXIN2, BAG2, BAG4, BBS5, BBS7, BCOR, BID, BLM, BMAL1, BMF, BPTF, BRAF, BTG2, C1QTNF12, CACNB3, CACUL1, CAD, CADPS, CALCOCO1, CAPN1, CARMIL1, CASC3, CASQ2, CAST, CATSPER3, CAV3, CBLL1, CCL28, CCL3, CCL7, CCNB1, CCT5, CD19, CD209, CD40, CD47, CDC23, CDC45, CDC7, CDH1, CDK19, CDK5RAP2, CDKL5, CERS2, CFLAR, CHTOP, CISD2, CLEC4D, CLEC5A, CLIP3, CNOT6, CPEB3, CRB3, CRHR1, CRKL, CSF2RA, CSPG4, CSRP3, CTH, CTSL, CXCL1, CYFIP1, CYLD, CYP11B2, CYP19A1, CYP1B1, CYP2E1, CYP7A1, DAB1, DACT1, DAG1, DAZ1, DBH, DBR1, DCAF12, DCP2, DDX39B, DEFB121, DGAT1, DGCR8, DLL4, DNAH5, DNAJA3, DNAJB13, DNAJC13, DNAJC5, DNM2, DOCK3, DROSHA, DSPP, DTX1, DUSP1, DUSP5, DVL2, EFNA3, EGLN1, EGR3, EID2, ELAVL1, ELMO2, ELOVL3, EMX1, EPHA1, EPHA4, EPHB1, EPHB2, EREG, ESR1, ETS1, F13B, F2R, FABP1, FAIM2, FANCG, FBP2, FBXO9, FEN1, FERMT1, FGF12, FGF8, FGR, FHOD3, FLNA, FN1, FOLR2, FOS, FOXA2, FOXC1, FOXJ1, FPR1, FYN, FZD1, G6PD, GABPA, GALNS, GALNT17, GATA1, GBA1, GCNT2, GIMAP8, GLRX, GNAI2, GPER1, GPI, GPR12, GPR15LG, GPR68, GPX1, GRB2, GREM1, GRID2, GRIN2B, GSK3A, GSK3B, GTF2B, GZMB, H3C6, H3C7, HDAC8, HECW1, HINFP, HMGB1, HMGCS1, HMOX2, HNF4A, HNRNPC, HOXA5, HRG, HSF1, HSP90AB1, HSPA1A, HSPA2, HSPA5, HTATSF1, HTR3A, HYAL3, IAPP, ICAM1, IFI16, IFIT2, IFNA2, IFNA8, IFT140, IFT52, IFT88, IL13, IL15, IL1A, IL1B, IL23A, IL36A, ILK, IMPACT, INPP5A, INS, INSM1, IRF4, ISOC2, ITGA2, ITGA5, ITGB1, ITPKA, KCNA7, KCNC1, KCND3, KCNK3, KCNMA1, KCTD20, KCTD6, KCTD7, KDM5D, KDR, KEL, KIF25, KLHL22, KLK14, KMT2E, KNSTRN, KRT84, LAPTM4B, LCK, LGALS3, LGALS9, LGMN, LIF, LIG4, LIMK1, LMNA, LPL, LRRN3, LRRTM2, LYAR, MAP2K4, MAP4K4, MAPDA, MAPK13, MARF1, MATN1, MCC, MCM4, MCM9, MED1, MED20, MEF2C, MEIOB, MEIOC, MGAT4D, MGMT, MIDN, MIIP, MKLN1, MKNK2, MLST8, MMP7, MMP8, MOCS2, MOS, MOV10, MRPL1, MRTO4, MSGN1, MT1X, MT3, MTERF4, MTMR3, MTOR, MUC3A, MUL1, MVP, MYB, MYO18A, MYO1C, MYO1D, NAGPA, NBL1, NCAPH2, NCF2, NCKAP1L, NCS1, NDEL1, NDN, NDUFA8, NECTIN4, NEDD4L, NETO1, NEURL1, NF2, NFATC1, NFKBID, NKD1, NKX2-1, NLGN1, NLN, NMT2, NNMT, NOD2, NOP53, NOS1AP, NOTCH4, NPY5R, NR2E1, NR3C1, NRP1, NSD1, NUMA1, NUP54, NUP62, OAS3, OAZ3, OPHN1, OR14A2, OR2AG2, OR2AT4, OXCT1, P2RX3, P2RY1, PAQR3, PAWR, PCNA, PDCD1, PDCD2, PDE3A, PDE5A, PDE7B, PDGFA, PDX1, PEAK1, PELI3, PEX19, PFN2, PHIP, PI4KB, PIAS2, PIGW, PIK3R1, PINX1, PIP4K2A, PITX1, PJA2, PKD2L2, PKP2, PLA2G6, PLCG1, PNPLA8, POLR2I, POLR2K, POM121L2, POMGNT2, POU2AF1, POU3F1, PPARD, PPAT, PPP1R1C, PPP1R9A, PRDM1, PRDM9, PRELID1, PRKCE, PRKCQ, PRKN, PRKRIP1, PRNP, PROP1, PSEN1, PSEN2, PSMC3, PSMD1, PSME2, PSME4, PSMF1, PTGER4, PTGS2, PTK2, PTPRC, PTTG1, PTTG1IP, PUM2, PXN, PYHIN1, RAB14, RAB15, RAG2, RBP4, RBPJ, REG1A, RELA, RELN, RGCC, RGN, RGS4, RHNO1, RHOA, RHOD, RHOH, RHOQ, RHOV, RIC1, RIPK1, RNASE2, RNF125, ROBO1, ROCK1, RORC, RPS24, RPS3, RPSA, RPTOR, RUNX2, RXRA, RYBP, S100A12, SAG, SCAP, SDHAF3, SEMA6D, SERAC1, SERPINE1, SESN2, SFRP1, SHC1, SIGLEC15, SIPA1, SIRPG, SIRT1, SIX3, SKP1, SLC25A23, SLC25A6, SLC27A1, SLC30A10, SLC36A1, SLC4A5, SLC4A9, SLC6A12, SLC6A9, SMAD3, SMR3A, SMURF1, SNCA, SNW1, SNX4, SORL1, SOX1, SOX4, SPARC, SPATA19, SPDL1, SPIDR, SPTBN1, SRD5A3, SREBF1, SRGAP2, SRI, SRR, SSC5D, SSH3, STAB1, STAC, STAT3, STIL, STK10, STK39, STMN3, STRADA, SULT1A1, SUSD4, SUV39H1, SYTL2, TAOK1, TBC1D7, TCF21, TENT2, TET2, TFDP2, TGFB1, TGIF2, TH, TLR4, TMC8, TNF, TNFRSF1A, TNRC6C, TOP2B, TOP6BL, TRIB2, TRIM58, TRIM71, TRPC7, TSG101, TSPAN14, TTC3, UBC, UBE2I, UBE2M, UNC13D, UNC79, USP17L2, USP25, VCP, VCPIP1, VWA2, WDR1, WNT10A, WNT11, WNT3A, WT1, XBP1, XCL2, XIAP, XPO1, XRCC1, ZBTB49, ZFP36, ZMYND8, ZNF366, ZP3
Column: bt-30-1-98-supple2.xlsx-GO_BP-Unnamed_237

Genes (556): ABCA3, ABCC8, ABRAXAS2, ACE, ACSBG1, ACTA1, ACVR1, ACVR2B, ADGRE2, AGRN, AIFM1, AIM2, AKT1, ALDH8A1, ALG1L2, ALK, ALX3, ANAPC1, ANAPC2, ANAPC5, ANKRD6, ANXA1, ANXA8L1, AP1S3, AP3B2, AP5Z1, APBB1, APOBEC3B, APOBEC3C, APPL2, AR, ARHGAP17, ARHGAP23, ARHGAP35, ARHGEF16, ARID1A, ARRB1, ASAP3, ASCL1, ASH2L, ASIC2, ASPH, ATM, ATP6V1B1, ATP6V1B2, ATRX, AURKC, AVP, BACE1, BAG3, BAG5, BAK1, BCAR3, BCL2L12, BCL6, BCOR, BCR, BDKRB1, BHLHE41, BIK, BIN1, BIRC6, BMP4, BNIP3, BPNT2, BRIP1, BTBD1, C1QA, C5AR2, CACNB4, CACNG7, CALM3, CALR, CAPNS1, CAPRIN1, CASP4, CAV1, CAV3, CBR3, CCKAR, CCL19, CCL2, CCL8, CCNB2, CD177, CD1D, CD2AP, CD3E, CDC14C, CDC45, CDK5R1, CDYL, CFLAR, CHD7, CHORDC1, CLEC4G, CNEP1R1, CNOT7, COPZ1, CORO1B, CSF2RB, CTNNB1, CTTN, CXCL9, CYB561A3, CYP2A6, CYP7A1, CYRIB, DAB2, DAB2IP, DACT2, DAZL, DBH, DCAF13, DCHS1, DCP2, DDX47, DEFB1, DEFB123, DERL2, DGKQ, DGUOK, DHCR7, DHDDS, DIABLO, DICER1, DKK1, DMAP1, DMRTC2, DNAH8, DNASE1, DOCK1, DPY19L2, DRAXIN, DRD2, DTNA, DTX3L, DUSP1, DUSP3, DUSP6, DVL1, DVL3, EFNA5, EFR3B, EGR4, EIF2AK3, EIF4A3, EIF4H, ELMO1, ELOVL6, EMD, EMP2, EOGT, EPC2, EPHA3, EPHA7, EPHB2, EPO, ERI3, ETV2, ETV5, EXOSC4, F2RL1, FANCC, FASTKD4, FBLL1, FBP1, FBXO8, FER, FGA, FGF10, FGF19, FGF21, FGF8, FGFR1, FLT1, FLVCR1, FMN1, FMN2, FMOD, FMR1, FN1, FOLR1, FOS, FOXA1, FOXE1, FOXH1, FOXJ1, FPR2, FSHB, FXN, FZD4, GABPA, GATA3, GDF7, GDNF, GGNBP2, GIGYF2, GLI2, GMIP, GNAT1, GPAM, GPC1, GPLD1, GPM6A, GPR101, GPSM3, GPT, GRB7, GRHL2, GRIA1, GRK2, GRPEL2, GSN, GSTO1, GSTP1, H1-0, H3C11, HAO2, HAUS4, HEXB, HMGCS2, HMOX1, HNF4A, HNRNPD, HNRNPM, HOXA3, HS1BP3, HSF1, HSFY2, HSP90AB1, HSPA1B, HSPA5, HSPG2, HTR2A, HYAL3, ICAM1, ICAM2, ICOS, IFI27, IFI6, IFIT1, IFNA10, IFNB1, IGF2R, IL13RA2, IL18, IL1B, IL23A, IL23R, IL27, IL34, IL4R, IMMP2L, INCENP, INPP5B, ISCA1, ISL1, ITGA3, ITGA9, ITPKB, IYD, JAKMIP1, JARID2, JPH1, KCNA10, KCNB2, KCNC2, KCNE1, KCNJ11, KCNMA1, KCNMB1, KCNMB3, KCNV1, KHK, KIF11, KIF5B, KIT, KLK12, KPNB1, KRT85, LCP2, LDLRAD3, LDLRAD4, LDLRAP1, LEF1, LGALS9, LGMN, LIF, LIN28A, LRP1B, LTA, LTA4H, MAF, MAGI2, MAP1A, MAPK3, MAPT, MATN2, MAVS, MBP, MCM5, MDFIC, MDGA1, MECP2, METTL14, MEX3D, MMD, MMP8, MMP9, MOV10, MRNIP, MRPL44, MRTFB, MSMO1, MST1, MT2A, MTHFD2L, MTMR2, MTR, MUC4, MUL1, MYCBP2, MYO5A, NAA15, NAAA, NAIP, NCR3, NDEL1, NDRG4, NDUFA1, NDUFA9, NEUROD1, NFATC2, NHP2, NKX2-3, NOL6, NOS3, NPM1, NR1H4, NR4A3, NTNG1, NTRK2, NUDT16, NUP153, NUP88, OBSL1, ONECUT1, OR10A2, OR51E2, OR52B6, OR6B2, OTOL1, OXSR1, OXT, P2RX4, P2RY4, PACSIN1, PACSIN3, PADI6, PAGR1, PAH, PAX1, PAXBP1, PAXIP1, PCDH11Y, PCNA, PDE12, PDGFB, PDX1, PEA15, PECAM1, PECR, PER2, PEX2, PFKFB1, PHOX2B, PHYKPL, PI4K2A, PIK3R2, PIK3R4, PIK3R6, PITX2, PIWIL1, PKNOX1, PLA2G10, PLCE1, PLEK, PLXNB3, POLR2J, POLR2L, POU2F2, POU4F3, PPARD, PPARG, PPM1E, PPP1R9A, PPP2R5C, PPP3CA, PRC1, PRDM10, PRDM9, PRKCA, PRKCZ, PRKD1, PRKN, PROC, PROX1, PSEN1, PSMC2, PSMC4, PSMD2, PTGIS, PTK2B, PTPRJ, PTPRM, PYDC1, RAB11A, RAB11FIP5, RAB1A, RAET1L, RAPGEF1, RBMXL1, REG1A, RELA, RETREG3, RGCC, RHOH, RHOXF1, RIF1, RIGI, RIPK2, RIT2, RNASE6, RNF14, RNF19A, RNF8, ROR1, RPA2, RPH3AL, RPL13A, RPS25, RPS27A, RSL24D1, RXFP4, SAA1, SAG, SATB1, SBK2, SCMH1, SEMA6A, SENP6, SERPINB2, SESN2, SETD2, SFRP1, SFRP2, SFTPA1, SH3PXD2B, SHMT1, SIRT1, SKIL, SKP2, SLC17A8, SLC24A5, SLC25A14, SLC25A18, SLC25A24, SLC25A52, SLC32A1, SLC39A12, SLC6A13, SLC7A2, SLC7A8, SLC9C1, SMPD3, SNRNP70, SNW1, SOCS3, SOX9, SPESP1, SPTBN1, SRC, SREBF1, SRGN, SSTR5, STAC, STIM1, STK11, STK3, STMND1, STOX1, STRC, STX18, SULT1A3, SYK, SYMPK, SYTL2, TAC1, TAF3, TAOK1, TARBP1, TARDBP, TBC1D25, TBPL1, TDRD6, TENM3, TGFB1, TGFBR1, TGFBR2, THAP9, THRA, TIPE3, TMEFF2, TMEM109, TMIGD3, TMTC4, TNFAIP3, TNFRSF1B, TNFSF10, TP53, TPR, TRIM25, TRIM39, TRIM63, TRIM67, TRIM69, TTC17, TULP3, TWF1, TXNDC8, UBA52, UBASH3B, UBN1, UBR5, UQCC3, USP8, UVRAG, VAMP8, VANGL2, VSIR, WASF1, WDR35, WNT2B, WNT5B, WRAP53, WRN, XRCC5, YTHDF2, YWHAZ, ZC3H12A, ZFPM2, ZFYVE19, ZNF366, ZNF703, ZNF746
Column: bt-30-1-98-supple2.xlsx-GO_BP-Unnamed_238

Genes (552): ABAT, ABCA4, ABCB11, ABR, ACACB, ACIN1, ACTN4, ACVR1, ACVR1B, ACVR2A, ADAM17, ADAM2, ADAMTS1, ADGRB1, ADGRE2, ADRA2A, AGR3, AGTR1, ALAD, ALDH3B1, ALDH5A1, ALG10, ALS2, AMIGO1, ANG, ANKRD27, ANO1, ANO9, ANXA1, AOC1, AP3B1, APBB2, APCS, APLN, APLP1, ARHGEF10L, ARHGEF2, ARHGEF28, ARID5B, ARL2, ATF4, ATG10, ATG14, ATP2C1, ATP6AP1, ATP7A, AXIN1, B4GALT1, BABAM1, BAG2, BARHL2, BAX, BCAP29, BIN1, BMP2, BMPER, BRINP1, BRIP1, BTG1, BTRC, C1QL4, CABP1, CALCR, CALR, CAPN2, CAPN7, CASP1, CASQ1, CASR, CATSPERG, CBLC, CCL11, CCL19, CCL21, CCL5, CD3E, CD46, CDC42, CDY2A, CHAC1, CHCHD10, CLASP1, CLEC4A, CLN8, CNOT12, CNOT8, COPG1, COPS4, CPLANE1, CRLF1, CRTC1, CRYAA, CSF3, CTNNA1, CTSS, CUL9, CXCR5, CYC1, CYFIP2, CYLD, CYP11A1, CYP4A11, CYRIB, DAB2, DACH1, DAP, DBN1, DCLRE1A, DDO, DDX4, DDX47, DEFB124, DEFB4A, DFFA, DHCR24, DHFR, DIAPH3, DNAH11, DNAJB2, DNASE1L1, DNM3, DNPEP, DOCK6, DPCD, DPY19L4, DRD4, DUSP22, DUSP3, DUSP7, DVL2, DYNC1H1, DYRK1A, ECHDC1, EEF2K, EGFR, EIF2B3, EMX2, EOMES, EPC2, EPHA4, EPHA8, EPHB3, EPRS1, ERCC6, ETV5, EYA1, FAM13B, FAP, FASLG, FBXO39, FBXO6, FER, FES, FETUB, FGB, FGF9, FGFR2, FGFRL1, FLCN, FLRT3, FLT3, FMO1, FOLR2, FOSB, FOXA2, FOXC1, FOXC2, FOXF1, FOXO1, FOXO4, FSCN3, FSHR, FZD5, GAB2, GAPDHS, GAS6, GATA3, GIT1, GLI3, GLRX, GP1BA, GPLD1, GPR143, GPR161, GPR17, GPR32, GPR37L1, GPRC5A, GPX1, GRB10, GRN, GSTP1, GTF2F1, H1-2, H1-8, H2BC1, H2BC13, H3C8, HADH, HAMP, HEATR9, HGF, HIP1R, HMCN1, HMGN3, HMOX2, HNRNPF, HNRNPH3, HOMER3, HPX, HSD3B7, HSP90AB1, HTR2B, ICAM3, ID1, ID2, IFIT2, IFIT3, IFNA13, IFNG, IFNLR1, IFT122, IGF1, IL18, IL1R2, IL23A, IL6, ILF2, ING2, INHBA, INPPL1, INTS8, IPO11, IRF3, ISCU, ISG15, ITGA2, ITGA3, ITGA5, ITGB3, JAK2, JAK3, JMJD6, JUN, KCNB1, KCNH2, KCNJ11, KCNMB1, KCNMB4, KCNN2, KCNU1, KDM1B, KEL, KIF25, KIT, KRAS, KRT86, KRTAP5-5, L1CAM, LATS1, LCMT1, LDOC1, LHX3, LMAN1, LONP2, LPAR3, LPIN1, LRP1, LRP6, LRRC55, LSM14A, LSM2, LTC4S, LYN, MAFA, MAG, MAN2A1, MAN2B2, MAP2, MAP3K7, MAPK15, MAPK3, MAPK8, MATN3, MCM6, MECP2, MED1, MED12, MEF2C, MEIS3, METTL3, MLC1, MMP10, MMP26, MMP9, MOSPD2, MPL, MPV17L, MRPS28, MST1R, MT-ATP6, MT3, MTOR, MUC5AC, MYBPC1, MYH10, MYLIP, MYLK2, MYRFL, NCK1, NCS1, NDEL1, NDST1, NDST4, NDUFA10, NDUFA13, NDUFA2, NF1, NFATC3, NGF, NKX2-3, NKX2-8, NMUR2, NOC4L, NOD2, NR5A2, NSD3, NTF3, NTSR1, NUDT15, NUP62, OGG1, OLIG3, OPN5, OR2A4, OR2AT4, OR52K1, OR6C2, OTUB1, OXTR, P2RX5, PADI1, PAFAH1B2, PAK2, PALB2, PAXIP1, PCBD1, PCBP4, PCDH17, PCSK5, PDCD4, PDE12, PDGFRA, PDXDC1, PEX5, PFKFB2, PHEX, PICK1, PIF1, PIK3CA, PIK3R6, PIM3, PINK1, PINX1, PKD1, PLA2G1B, PLA2G2C, PLA2R1, PLCG2, PLN, PMAIP1, PNP, POF1B, POLR1C, POLR2K, PP2D1, PPARD, PPARG, PPBP, PPP1R10, PPP1R14D, PPP1R9A, PPP3CB, PRDM11, PRDM14, PRELID3B, PREX1, PRKAA1, PRKACA, PRKAR1A, PRKCE, PRKN, PRMT7, PRSS2, PSEN1, PSMA1, PSMA8, PSMC3, PSMC5, PSMD3, PSPC1, PTK2B, PTK7, PXN, PYGO2, RAB33B, RAB9B, RAC1, RBM15B, RBMY1F, RBP4, RECK, RELA, RHNO1, RHOA, RIPK1, RIPK2, RNASEL, RNF207, RNF31, RNF6, ROCK1, ROR2, RPL24, RPN2, RPS26, RRAD, RSRC1, RUNDC1, RYBP, RYR2, SBF1, SC5D, SCRIB, SDF4, SEC22B, SEH1L, SEMA3B, SEMA5A, SEMA6A, SENP1, SERPINB3, SERPINB9, SETD2, SF1, SF3B3, SFRP2, SGSM3, SH3RF1, SHMT1, SHMT2, SKI, SLA2, SLC12A6, SLC18A1, SLC1A2, SLC25A2, SLC25A45, SLC35G1, SLC36A1, SLC44A4, SLC7A1, SLITRK3, SLITRK6, SLMAP, SMOC2, SMPD3, SOCS3, SOCS5, SOD1, SOX10, SOX11, SOX17, SOX6, SPDYA, SPHK1, SPOPL, SRC, SRGN, SRR, STAM, STAT5A, STC1, STC2, STK4, STX11, STX1A, STX3, STXBP5L, SUCLG2, SUCNR1, SUN2, SUV39H2, SYK, SYNJ1, SYT4, TAC1, TBX21, TGFB1, TGFB2, THBS1, THOC1, THRB, THY1, TLR2, TMC4, TMEM37, TMEM38B, TMSB15B, TNF, TNFRSF11A, TNFRSF1B, TNS2, TP53BP1, TRAF1, TRIM40, TRIM58, TRIP13, TSG101, TSSK4, TTC17, TWF1, TWIST1, TYMS, TYRP1, UBB, UBE2K, UBQLN2, UCKL1, ULK1, UPF3B, UQCC3, USP17L2, VAMP3, VAMP7, VAX2, VKORC1L1, VPS33A, WASL, WDR48, WNT16, WNT3A, WNT9B, XPA, XRCC3, ZBTB20, ZC3H12A, ZFAND2B, ZFPM1, ZMYND8, ZNF438, ZNF91
Column: bt-30-1-98-supple2.xlsx-GO_BP-Unnamed_239

Genes (552): AARS1, ABCA12, ABCA5, ABL1, ACIN1, ACKR3, ACTA1, ACVR2A, ADAM2, ADAM9, ADGRB3, ADGRE3, ADNP, ADRA1A, ADRA1B, ADSL, AGTR1, AGTR2, AGXT2, AKT1, AKT2, ALG2, ALPK3, AMOTL2, AMPH, ANGPT1, ANK2, ANXA1, AP3B2, APC, APOA1, APOBEC3G, APOD, APPL1, ARF1, ARG1, ARHGAP9, ARID5B, ARL6IP4, ARPC5L, ARSB, ARSL, ATG5, ATP6V1B2, ATR, ATRIP, AVPR1A, B2M, BARHL1, BAZ2B, BBS2, BCL2, BEX3, BHLHA15, BLM, BMF, BMP10, BMP5, BRAT1, BRD7, BTK, C1GALT1C1, CACNG7, CACTIN, CAPN3, CAPRIN1, CASR, CASS4, CAV1, CCL13, CCL19, CCL28, CCNH, CD36, CD4, CDC14B, CDC16, CDC73, CDH1, CDK5RAP3, CELA1, CENPW, CERS2, CHD8, CHMP5, CIAPIN1, CILK1, CLCF1, CLDN1, CLDN5, CLEC9A, CLRN1, CNIH2, CNOT9, CNTN2, COA3, CPE, CRELD1, CRNKL1, CRY2, CRYAB, CSH1, CTTN, CUEDC2, CXCL10, CXCL11, CYB5R3, CYP19A1, CYP27B1, CYP2A7, CYP4A11, CYP4F2, DAB2, DAG1, DAPK1, DBH, DBNL, DBP, DBT, DCLRE1C, DCT, DCUN1D4, DDX27, DEFB109B, DEFB114, DEFB125, DFFB, DHFR, DKK1, DLG4, DLL4, DNAJC27, DNASE1L3, DNMT3L, DOCK10, DPP4, DPY19L1, DRD5, DUOX1, DUOXA2, DUSP21, DUSP8, DVL1, DVL3, DYNC1LI2, DYNC2LI1, DYNLRB2, EDN1, EFEMP2, EIF2B5, EMC6, EML2, EN1, ENPP7, EPHA2, EPHB1, EPHB4, EPO, EPRS1, ERBB2, ERRFI1, ESRP1, ETS1, EVPL, F2, FADD, FAT4, FBN1, FBXL7, FBXO5, FBXO6, FBXW8, FCHSD1, FES, FEZ2, FGA, FGF1, FGF13, FGF23, FGFR1, FHL2, FIGNL1, FLRT2, FLT3, FLVCR1, FMN1, FMO2, FN1, FOXD1, FOXF2, FOXJ1, FOXO1, FOXO3, FOXP3, FOXQ1, FPGS, FZD7, GABRB1, GAL, GAPT, GATA1, GATA2, GHSR, GLIS3, GNA11, GNAI2, GORASP1, GPCPD1, GPR149, GPR157, GPR17, GPR18, GPX4, GRIK5, GRIN1, GRIP1, GRWD1, GRXCR1, GSK3B, GTF2F2, H1-3, H2BC15, H3C12, HBA1, HCLS1, HDAC4, HEMGN, HK3, HLA-E, HNRNPH1, HNRNPU, HOMER2, HPGD, HPX, HRAS, HSD17B8, HSPA1A, HSPB8, HTR1B, HTRA2, HYAL2, IFI27, IFIT1, IFNA1, IFNA14, IFNA2, IFNL3, IFT80, IGF2, IL18RAP, IL20RB, IL6, ILF3, ILK, IMPDH1, INSR, IRGM, IRS1, ITCH, ITGA3, ITGAM, ITGB1, ITPK1, ITPKC, JMJD1C, JMJD4, JMY, JUN, KANSL2, KCNAB1, KCNC1, KCNE2, KCNJ2, KCNK1, KCNN2, KCNQ1, KDM4D, KDM6A, KIDINS220, KIF18A, KIF3C, KIF5A, KIRREL1, KLF13, KLF4, KPNB1, KRT73, KRTAP5-2, LBP, LEP, LGR4, LRP1, LRP5, LRRC52, LTF, LY96, LYN, MACF1, MAP3K3, MAP3K8, MAPRE3, MAPT, MAX, MBP, MCM7, MEGF11, MEIOC, MET, METTL16, MFF, MFHAS1, MIF, MMP10, MMP11, MMP7, MOSPD2, MRNIP, MSH6, MSN, MT-ATP8, MT3, MTCP1, MTERF4, MTMR9, MTNR1B, MUC6, MYBPC2, MYOM1, NAA10, NCAM1, NCF2, NCOA1, NDUFA3, NDUFAB1, NECTIN2, NEFL, NEUROD4, NFATC4, NFE2L2, NFKBIZ, NGFR, NHERF1, NKAPL, NLGN1, NLGN3, NLRC4, NMRK1, NOCT, NOLC1, NOS3, NPTN, NR1D1, NR2E1, NRG1, NTRK3, NUP155, NUP188, NUP210L, NUP62, OCA2, OPA1, OPHN1, OR10A2, OR52I1, OR6C4, OTOG, P2RX1, P2RX7, PARN, PAX2, PCCA, PDC, PDCD1LG2, PDGFRB, PDP1, PER2, PFKFB3, PIK3CB, PINK1, PIP4P1, PIPOX, PKD2, PKD2L2, PKN1, PLA2G10, PLA2G6, PLEKHF1, PLPPR1, PLPPR5, PMAIP1, PML, POLE4, POLR2L, PPARG, PPP1R3B, PPP2R3C, PPP4R2, PRAG1, PRDM1, PREX1, PRF1, PRKAA1, PRKAA2, PRKAR2B, PRKCA, PRKCD, PRKN, PROC, PROX2, PSMA2, PSMC4, PSMC6, PSMD10, PSMD4, PSMD6, PTPN3, PTPN6, PUM1, PUS7, PYCARD, PYCR1, PYDC2, RAB3GAP2, RAC2, RAD1, RBFOX1, RBFOX2, REC8, RELN, RET, RGN, RHOA, RHOU, RIF1, RND2, RNF144B, RNF19A, RPE65, RPL23, RPL26, RPS27, RPS6KB1, RTTN, RYK, RYR2, SAPCD2, SCD, SCN3B, SCX, SDCBP, SEM1, SEMA4C, SERPINA5, SF3B3, SH2D1A, SHMT2, SIK1, SIK2, SLAIN2, SLC11A2, SLC18A2, SLC1A3, SLC25A33, SLC2A1, SLC30A10, SLC39A14, SLC39A5, SLC4A11, SLC60A1, SLC7A2, SLC9A4, SLCO4C1, SMC3, SMG1, SNX12, SNX4, SNX9, SOD2, SP3, SPAAR, SPARCL1, SPIDR, SPINK7, SRARP, SRC, SREBF2, STAT3, STC1, STIM1, STOX1, STRN3, STX4, STXBP4, SUCLG1, SUCNR1, SUFU, SULF1, SULT6B1, SYCE1, SYK, SYNJ2, SYT10, SYT3, SYTL4, TACR3, TAF1, TBC1D10C, TENM2, TEX14, TGFB2, TGFBR2, THY1, TIPRL, TMEM127, TMEM64, TNC, TNFRSF1B, TNFRSF4, TNFSF11, TNNC1, TP73, TPCN2, TRA2B, TRAF2, TRAF6, TRIB3, TRIM29, TRIM62, UBC, UBE2E2, UBE2W, UBQLN1, UBQLNL, UFL1, UPF3A, USP12, USP47, USP5, USP7, USP9X, UVRAG, WDR24, WDR77, WIPI2, WNK4, WT1, ZFP36, ZMYND8, ZNF207, ZNF485, ZNF683, ZNF703
Column: bt-30-1-98-supple2.xlsx-GO_BP-Unnamed_240

Genes (540): ABCB7, ABCC3, ACAD11, ACD, ACKR1, ACKR3, ACOT9, ACOX2, ACP5, ACSL6, ACSM5, ACTN4, ACTR5, ACVR1, ACVR1B, ADAM15, ADAM17, ADAMTS18, ADIPOQ, ADIPOR1, ADRA1A, ADRA2C, AGBL5, AGT, AGTR2, AHNAK, AHSG, AIFM1, AIP, AKR1B1, AKR1C2, AKT1, AKT2, ALDOA, ALKBH3, AMIGO1, ANAPC11, ANAPC2, ANGPT1, ANKRD16, ANXA2, ANXA4, AP1AR, AP2B1, APOA2, ARAF, ARAP3, ARG1, ARHGAP8, ARHGEF7, ARID1A, ARRB1, ARX, ASGR1, ASPM, ATF1, ATL2, ATP1A3, ATP1B1, ATP2C1, ATP5IF1, ATP6V0C, ATP8A2, ATXN1L, AZU1, BAG3, BAG4, BAG6, BAK1, BCHE, BCL2L1, BCLAF1, BEND6, BGLAP, BLM, BMP4, BMP6, BMP7, BOD1, BPNT2, BRAF, BRIP1, BRSK2, CA2, CAMK2A, CAMSAP3, CAPN3, CARTPT, CASP3, CASP8, CAST, CASTOR1, CAT, CATSPERD, CAV3, CCAR2, CCDC125, CCDC69, CCL14, CCL2, CCL21, CCN1, CCNA2, CD4, CD5, CDC42, CDK1, CDK5R2, CDY1B, CEP192, CFAP44, CFAP73, CHD7, CHRNA10, CLEC14A, CLEC4G, CLK4, CLOCK, CNOT3, COX7A1, COXFA4, CRACR2A, CRIPTO, CRLF1, CRNKL1, CRYBA1, CSH2, CST7, CTDSP1, CWC25, CX3CL1, CX3CR1, CXCL10, CXCL8, CXCR5, CYP11B1, CYP19A1, CYP27B1, CYP2A13, CYREN, DAB2, DACH1, DAXX, DCT, DDX39B, DDX60, DEFB128, DENND1A, DGAT2, DHX58, DKK1, DLD, DLL4, DLX5, DNAAF4, DNAJC19, DOCK1, DPT, DUSP18, DUSP21, DUSP9, DVL2, DYNC1H1, DYNLRB1, E2F8, EDEM1, EDNRB, EEF2K, EIF3E, ELF1, ELOVL1, EN2, EPHB2, EPHB6, ERBB2, ERN1, ESYT1, EXOSC2, EYA1, EZH2, F3, FASTKD1, FBXO4, FBXO6, FBXO7, FBXW7, FCGR2B, FECH, FEZ1, FGA, FGB, FGF2, FGFR1, FGFR2, FLRT1, FLT4, FMO1, FOS, FOXC1, FOXC2, FOXL2, FOXP3, FYN, GABRA5, GADD45B, GALNT4, GAS6, GATA2, GATA3, GBP1, GJA5, GM2A, GNAO1, GNAQ, GOLPH3L, GPHA2, GPR15, GPR161, GPR18, GPR20, GPR21, GPR33, GPR65, GRB2, GREM2, GRIN1, GRIN2A, GSTM4, GSTZ1, GTPBP4, GUSB, H1-0, H1-4, H2AX, H2BC14, H3C10, HACD3, HBA2, HDAC4, HELLS, HEY2, HFE, HLA-F, HMGB1, HNRNPH2, HOMER1, HOXA5, HP, HRC, HRG, HS3ST6, HSD3B1, HSPA1B, ICAM1, IFIT3, IFNA16, IFNA2, IFNB1, IFNG, IFT25, IGF1, IL18R1, IMPDH2, ING2, INPP5F, INSIG1, ISL1, ISLR2, ITGA4, ITGB3, ITPR1, IYD, JUP, KCNC2, KCNJ3, KCNMA1, KCNMB4, KCNQ1, KCNQ2, KCNRG, KCTD1, KCTD2, KDM2A, KDM2B, KDM4C, KDM6A, KIF5C, KIRREL3, KIT, KMO, KPNA4, KRT39, KRTAP5-6, LAMP3, LAMTOR1, LATS1, LCAT, LCK, LDLRAP1, LGR4, LHB, LHPP, LLPH, LRRC26, LRRC8C, LSM5, LY9, LYN, MAGEL2, MAGOH, MAN2A1, MAP3K7, MAP4K4, MARF1, MBL2, MCM2, MDM2, MED1, MEOX2, MEPCE, MIEF1, MIF, MIS12, MKKS, MMP1, MMP11, MMP12, MMP8, MPV17L, MRPS18B, MRTFA, MT-CO2, MT3, MTERF3, MTMR2, MTOR, MUC7, MYBPC3, MYL7, MYO5A, MYOCD, MYPN, NAT10, NCAM2, NCF4, NDEL1, NDFIP1, NDUFB1, NECAB2, NECTIN1, NEURL1, NFKBIA, NIPBL, NKX2-1, NLGN1, NNT, NOL12, NOS1, NPLOC4, NR0B2, NRIP1, NSD2, NT5E, NUCKS1, NUP205, NUPR1, OR51D1, OR7D2, OR8S1, OSTN, OXT, P2RX1, P2RX2, P2RX3, P2RY6, PACSIN1, PAFAH1B1, PANK3, PATL1, PCCB, PDE6D, PDPK1, PDX1, PF4, PFKFB4, PFN3, PHLDB2, PIGQ, PIH1D1, PIK3R1, PKM, PKN2, PLCB1, PLEKHA1, PLXNB2, PLXND1, PM20D1, PNPLA2, POLK, POP5, POU4F1, PPL, PPP2R5B, PRICKLE1, PRKAA1, PRKAR1A, PRKCD, PRKCE, PROS1, PSAP, PSEN1, PSMA1, PSMA3, PSMC1, PSMC5, PSMD1, PSME4, PTK6, PTPN11, PTPN2, PYHIN1, RAB1A, RAB27A, RAB7A, RAC3, RACGAP1, RARA, RBM22, RBM27, RCHY1, REG1A, RGCC, RIOK3, RIPK1, RIPK2, RNF133, RNF138, RNF216, RPF2, RPS27A, RPS6KA6, RPS6KB1, RUNX1, S100A1, SASH3, SCP2, SEMA6D, SEMG1, SESN2, SFTPD, SHISA8, SIDT2, SKA1, SLC17A8, SLC18A3, SLC1A3, SLC2A8, SLC7A11, SLC7A4, SLN, SMYD2, SNAP23, SNCA, SOD3, SP3, SPATA46, SPOCK3, SRCIN1, SRGAP2, SRPX, STAC, STAC2, STK24, STK3, STXBP1, STXBP3, STYX, SUCLA2, SUSD4, SVBP, SWAP70, SYBU, SYNJ2BP, SYT10, TAC1, TBK1, TBX6, TDO2, TGFB1, THY1, TIAM1, TICAM1, TIGAR, TIPE3, TLX2, TMEM230, TMSB4X, TMTC2, TNF, TNFSF4, TNK1, TNNI2, TOPAZ1, TOR1A, TP53INP1, TRAF3, TRAF6, TREM2, TRIM29, TRIR, TRMU, TRPC1, TRPC4, TRPM6, TSPAN13, TTC39B, TUBB, TUT7, TYRO3, UBE2A, UBE2O, UBQLN2, UBR4, UBR5, UPF1, USP11, USP50, UTF1, VEGFA, VEGFD, VPS37A, WBP2, WEE1, WNK1, XCL1, ZBTB7A, ZBTB7B, ZFP42, ZNF497, ZNF516
Column: bt-30-1-98-supple2.xlsx-GO_BP-Unnamed_241

Genes (544): A2ML1, ABCA12, ABCC8, ABCE1, ABL1, ACAT2, ACHE, ACOX1, ACTA2, ACTN3, ACTN4, ADAM17, ADGRB3, ADGRF5, ADIPOQ, ADNP, ADRA2B, ADTRP, AFP, AGL, AGXT2, AHI1, AKAP6, AKT2, ALAD, ALDH4A1, ALK, ALKBH7, ALOX15B, ALS2, ANGPT2, ANXA1, ANXA5, AP2A1, APOBEC1, ARF6, ARG2, ARHGAP35, ARRB2, AS3MT, ASAH2, ASIC2, ASXL1, ATAD5, ATF4, ATP6V0A2, ATP6V1C1, AUNIP, AXL, B4GALT4, BACE1, BAIAP3, BAX, BBS4, BCL2, BGLAP, BMP4, BMP6, BMP7, BMPR1A, BSG, BTG2, BTK, C2CD2L, C5AR1, C9orf72, CACNG5, CALM1, CAPG, CARMIL1, CASP1, CASS4, CATSPER3, CBX2, CCDC63, CCL15, CCNA1, CCNE2, CCR2, CD274, CD2AP, CD55, CD6, CDC73, CDK5RAP2, CENPS, CFLAR, CHAC2, CHD8, CHMP4A, CHRNA6, CLSPN, CNPY4, COBL, COG3, COL27A1, COPA, COX7A2, CPAMD8, CPAP, CRADD, CSHL1, CSPP1, CTBP2, CTNNB1, CX3CL1, CXCR2, CYB5R4, CYP11B2, CYP19A1, CYP2B6, CYP4F11, CYP51A1, DAAM2, DAB2IP, DAD1, DAPK3, DAXX, DAZ1, DCN, DCTN1, DDIT3, DHX36, DHX9, DLG1, DNAAF19, DNAH5, DOC2B, DOCK2, DRAXIN, DUSP16, DUSP23, DUSP5, DVL1, DVL3, DYNLRB2, DYNLT1, DYSF, E2F1, EEF2K, EFL1, EFR3A, EGFR, EGLN1, EIF3L, EIF5, ELF2, EML2, ENO1, EPGN, EPHA10, EPS8, ERBB3, ESPL1, EXOSC3, EYS, EZH2, F2, F7, FBLIM1, FBXL5, FBXO5, FCER1G, FEN1, FGB, FGF4, FGF8, FGG, FGGY, FHL1, FIS1, FKBP1A, FKBP4, FLI1, FOSB, FOXD1, FOXO3, FPR2, FRMD7, FYN, FZR1, G6PD, GABRB2, GAK, GAL, GALR3, GAPDH, GATA6, GBA1, GBX1, GDNF, GFRAL, GGH, GLIPR2, GLRA1, GMFG, GNA15, GNAT1, GPM6A, GPR183, GPR35, GPR55, GRHL3, GRIN2B, GSTO1, GUCY1A2, GUK1, GYG1, H1-2, H1-5, H3C2, HACD3, HAND2, HASPIN, HAUS2, HBB, HERPUD1, HGF, HHIP, HIKESHI, HIPK1, HIPK2, HLA-G, HMGB1, HMGB2, HNRNPH3, HOXA2, HOXA7, HPGD, HRC, HSD3B2, HSPB1, HYAL1, ID2, IFNA1, IFNA4, IFNG, IGF2, IKZF4, IL27, ING5, INPP5B, IRAK1, IREB2, IRGM, IRS1, IRS4, ISL1, ITGA5, ITGA8, ITGAL, ITGAV, ITGB1BP1, ITGB4, ITLN1, ITPR2, ITSN1, JAG1, JAZF1, KCNC3, KCNJ4, KCNMB1, KCNQ3, KDM1A, KDM4A, KEL, KIDINS220, KIF14, KIF20B, KIF5B, KRT8, KRTAP5-7, LAMA3, LARS2, LDHA, LEF1, LEP, LIF, LILRA4, LIN54, LMF1, LOC102724197, LUC7L, LYL1, MAML1, MAP1B, MAP1LC3A, MAP3K7, MBD3L5, MCM9, MCOLN1, MCOLN3, MDFI, MDM4, MECOM, MEIS1, MET, MFN2, MGAT3, MIEF1, MKKS, MMP12, MMP13, MMP3, MORF4L2, MOV10, MPHOSPH8, MPO, MRPL42, MSH6, MTFP1, MTHFD1, MTMR4, MTMR6, MTOR, MYBPH, MYD88, MYH9, NAPA, NCK1, NCKAP1L, NCOR2, NCSTN, NDEL1, NDN, NDUFA5, NDUFA6, NDUFB2, NECTIN4, NF1, NFASC, NFE2L2, NFKBIL1, NKX6-2, NLRP6, NME2, NOD2, NOG, NOS3, NOTCH1, NPHP3, NRP2, NSUN5, NTNG2, NUP155, NUP37, NUP93, OR6C2, OR6S1, ORAI1, OSTF1, OSTN, OTP, OXSM, P2RX4, P2RX7, P2RY1, PABPC1L, PAG1, PAK1, PAK5, PARP1, PCBD2, PDE5A, PDE6A, PDPR, PHKG2, PIK3CA, PIK3R1, PIK3R2, PKN1, PLA2G2F, PLAG1, PLCE1, PLEKHA1, PNPT1, POR, POU2F2, POU4F1, PPARD, PPCS, PPP3CA, PPP3CB, PRDM16, PRDM9, PRKACA, PRKCA, PRKCI, PRKD1, PRMT8, PRNP, PSMA4, PSMC6, PSMD2, PSMD5, PTK2B, PTK7, QRFP, RAB14, RAB15, RAC2, RAD17, RAG2, RAN, RAPGEF1, RASA1, RASAL1, RBM24, RBPJ, RC3H2, RFX6, RGCC, RGPD3, RGS2, RHOA, RIGI, RNASE2, RNF121, RNF128, RO60, ROCK2, RORB, RPS28, RRS1, RTF1, RUNX3, SAR1A, SASH1, SCARA3, SCN1B, SCP2D1, SCYL1, SEC31A, SEMA4G, SEMA7A, SEMG2, SERINC2, SERPINA6, SESN2, SET, SETX, SFTPD, SFXN1, SHH, SHPK, SIGIRR, SIPA1, SIRT1, SIX4, SLA2, SLAMF8, SLC10A1, SLC12A8, SLC22A3, SLC25A22, SLC25A47, SLC30A7, SLC39A12, SLC3A1, SLC7A11, SLC9C2, SLX1B, SMARCA4, SMPD3, SNAI2, SNRNP70, SPTBN4, SRC, SRF, SSC5D, STK11, STK39, STK4, STOM, STPG1, STXBP5L, SUFU, TACR3, TAF1, TCTN3, TESC, TFAP4, TGFB1, TGM2, TIAM1, TICAM1, TICRR, TIGAR, TLR3, TLX3, TMEM102, TMEM117, TMEM119, TNF, TNFRSF10B, TNFRSF11A, TNFRSF21, TNFSF4, TNN, TNNI3, TNR, TOMM7, TPX2, TRAPPC6A, TRIM32, TRIM58, TRIM59, TRIP4, TRPC3, TRPC7, TTLL1, TXNL4B, UBA52, UBE2B, UBQLN1, UBXN2B, UFL1, USP17L2, USP50, USP9X, VEGFA, VEGFC, VPS35, VSIR, WDR70, WEE2, WFDC1, WHRN, WNT1, WNT3A, WT1, WWTR1, XAB2, XCL1, XIAP, XRN2, ZBTB16, ZBTB7A, ZDHHC15, ZFP36L1, ZNF296, ZNF703, ZNF830, ZRANB3
Column: bt-30-1-98-supple2.xlsx-GO_BP-Unnamed_242

Genes (533): ABHD5, ABR, ABRAXAS2, ACBD3, ACE, ACP3, ADGRG7, ADIPOQ, ADRA2A, ADSS2, AGTR2, ALOX12B, AMDHD2, ANO6, ANPEP, AP1AR, APH1B, APOD, APOE, AQP1, ARF6, ARHGAP11B, ARHGAP22, ARRB2, ASNS, ATAD5, ATF5, ATG10, ATG5, ATOH1, ATP1A2, ATP6V0A2, ATP6V1B1, ATRIP, AVP, B4GALNT1, B4GALT3, BACE1, BAD, BARX2, BDH2, BECN1, BLM, BNIP3, BRCA2, BRK1, C1QBP, C5AR1, CACNG4, CADM1, CALM2, CAMK2B, CAPN3, CAPZA1, CARHSP1, CASP3, CASR, CBFB, CCAR2, CCL16, CCN2, CCNB1, CCND1, CCR2, CD200, CD36, CD38, CD80, CD81, CD83, CDC34, CDC40, CDK1, CEACAM1, CERS2, CFLAR, CHCHD10, CHCHD4, CHD1L, CHMP2B, CHMP7, CLASP2, CLEC12A, CLSTN1, CNEP1R1, CNIH3, CRACR2B, CRIPTO, CSK, CSKMT, CTBP1, CYBA, CYP24A1, CYP2C19, CYP4F2, CYP51A1, CYP7B1, DAB1, DAP, DAZL, DCDC2, DDT, DDX49, DEFB103B, DENND4C, DICER1, DMRT1, DNAAF4, DNAH7, DNAH8, DNM1, DOCK2, DPAGT1, DPP7, DPYSL2, DSC1, DSCC1, DUSP6, DYNLRB1, DYRK3, ECM1, EFL1, EIF2AK4, EIF6, ELF3, ELL3, EP300, EPHB3, ERBB2, ERBB4, ERCC1, ERI3, ESR1, ETNK2, EYA1, F2R, F2RL1, FABP1, FAM120B, FBLN1, FBXL13, FBXL14, FBXL8, FBXO4, FBXO5, FDX1, FEZF1, FGF1, FGF13, FGF18, FGF7, FHOD1, FKBP1B, FNBP1L, FNDC3A, FOXK1, FOXN1, FOXO1, FPR1, FUZ, FYN, FZD4, FZD7, GABRB3, GATA2, GBX2, GDF7, GDI2, GEMIN8, GFAP, GLA, GLRA2, GNAI2, GNAO1, GNAT2, GNL3, GNPAT, GOLPH3, GPR183, GPR27, GPS2, GRIN2C, GSK3B, GSTP1, GUCY1A1, GYG2, H1-3, H1-6, H2AZ1, H3C15, H4C1, H4C15, HAMP, HAS1, HCK, HDAC2, HEY1, HFE, HIC1, HIF1A, HIP1R, HMGB1, HMOX1, HNRNPK, HOXA5, HOXB5, HPR, HSD11B1, HTR1B, HTRA4, ICAM1, ID1, IDH2, IFI6, IFNA17, IFNA2, IFNA5, IGF1, IGFBP2, IHH, IHO1, IL17D, IL17RA, IL22RA1, INSL3, IPO13, IPO5, IRAK2, IRF8, IRS2, ISG15, ITGA2, ITGA7, ITGAM, ITGB6, ITPR3, JADE3, JAG2, JMY, JPH2, KALRN, KCNC4, KCNJ5, KCNS1, KDM1B, KDM4B, KDM5C, KDR, KIF15, KIF2A, KITLG, KLHDC10, KLK1, KRT14, KRTAP5-11, LAMA5, LARS1, LBR, LGALS3, LIN7A, LPAR4, LPIN1, LPL, LRRC24, LRRC7, LRRN4, LRRTM1, LYN, MACROH2A2, MAFG, MAGOH, MAP2, MAP2K3, MAP2K4, MAP6, MAPK14, MAPK15, MCTS1, MCU, MECOM, MECP2, MEF2C, MEIOB, MEIS2, METRNL, MINAR1, MLYCD, MMP13, MMP14, MMP20, MMP8, MTHFD1L, MTM1, MTMR14, MTMR7, MTNR1B, MTOR, MUL1, MYH1, MYH10, MYOCD, NACC2, NAE1, NDUFA6, NDUFB3, NDUFB4, NEDD4, NFKB1, NGF, NHERF4, NIP7, NKD1, NLRC4, NLRP6, NME1, NOL9, NOP53, NOS1, NOVA1, NOX1, NPC1L1, NPHS2, NPLOC4, NR0B1, NR1H4, NR4A1, NRP1, NUP107, NUP58, NUPR1, OGDH, OGT, OPRPN, OR52A5, OR6C4, OXA1L, P2RX7, P2RY1, P2RY4, PAM16, PANK2, PAX2, PAXIP1, PBLD, PCDH17, PCID2, PDCD1, PDCD5, PDE2A, PDE6A, PDZD11, PIDD1, PIK3C2A, PIK3CB, PIK3R1, PIK3R3, PIP5K1C, PITX2, PIWIL2, PKD1L3, PKMYT1, PLA2G2E, PLCB1, PLCD4, PLCG1, PLEKHA2, PLXNA1, POU4F2, PPARD, PPARG, PPM1A, PPP1R15A, PPP1R9A, PRKAR1A, PRKCB, PRKCD, PRKCQ, PRSS8, PSEN1, PSMA5, PSMA6, PSMD1, PSMD10, PSMD3, PSMD7, PSME4, PSMF1, PTK2, PTK6, PTPN22, PTPRC, PXN, PYCR3, RAB1B, RAB5A, RAB6B, RAD21, RAP1GDS1, RARA, RASIP1, RELA, RFWD3, RGS4, RHBDD1, RHOA, RICTOR, RIGI, RIPK1, RMI1, RNASE3, RNF26, ROPN1B, RPS15A, RPS29, RPS6KB1, RWDD3, SAMD5, SAMHD1, SAMM50, SARM1, SCARA5, SCN2B, SEMA3F, SEMA4A, SEMA7A, SERPINB1, SERPINH1, SH2D6, SH3BP5L, SHANK3, SHC1, SHH, SHLD2, SHMT1, SHTN1, SIRT1, SIRT4, SIRT7, SKA3, SLC10A2, SLC11A1, SLC1A3, SLC22A2, SLC24A5, SLC2A1, SLC34A1, SLC34A3, SLC39A12, SLC7A11, SLC9A1, SLC9C1, SLITRK2, SLX1B, SMAD7, SMARCB1, SMN1, SMO, SMOX, SMPD3, SNAPIN, SNX19, SPHK1, SPRED1, SRGN, SRR, ST6GAL1, STAC3, STAT5B, STAT6, STK11, STMN1, STX3, STX7, STX8, STXBP4, SUZ12, SYT8, TAF9, TAOK3, TBC1D21, TBX2, TBXA2R, TERT, TFIP11, TGFB1, TGFBR1, THBD, TLR4, TMOD3, TNFRSF4, TNFSF4, TNIK, TNNT1, TNPO1, TOMM7, TPGS1, TRAF6, TRIM44, TRMT5, TRPC4, TSR1, TTLL3, TWSG1, UBB, UBE2D1, UBE2L5, UBL5, UBXN1, UFL1, USP9Y, UTP14C, VAMP2, VAMP7, VASH1, VEGFC, VMP1, VNN2, VPS36, VTN, WNK1, WNT5A, XRCC6, YBX3, ZBTB49, ZFPM1, ZFPM2, ZMIZ1, ZNF335, ZNF365, ZNF431, ZNF564, ZNF639, ZNF655
Column: bt-30-1-98-supple2.xlsx-GO_BP-Unnamed_243

Paper: PMC8724844 (part 79 of 138)
